Gene lists read by software from the paper's tables and supplementary files (Rummagene). Names were converted to human gene symbols, whatever the organism studied; row order is not kept.

Genes (10): TEX15 PASD1 TP53 LYN CDCA7 MAGEA10 KIF5C MAGEB1 SEPTIN4 GAPDH
Column: v1.xml-Table_2-Gene

Paper: PMC7473101
